Paper: PMC12488699
Source: Rummagene, which extracts columns of genes from supplementary tables. Genes are given as human symbols even where the study used another organism, and not in the table's order.

Column: fimmu-16-1671173.nxml-Table_2-Protease
Genes (10): FAM111B MASP2 TMPRSS11D TMPRSS2 MMP8 MMP9 MMP10 MMP3 ADAM17 CTSG
